Source: Rummagene, which extracts columns of genes from supplementary tables. Genes are given as human symbols even where the study used another organism, and not in the table's order.

Genes (761): CXXC4, JAK3, DDX60L, CEL, RSPH1, DNAJA1, SERPINB3, HSD17B14, OCEL1, CDH26, RFX3, GIMAP2, PCDHA4, HBP1, ZCCHC2, SLC60A1, BATF, ZACN, PLA2G10, CACFD1, ING4, POU2AF3, VANGL2, TENM4, SLC5A5, PCP4L1, LPAR3, RBP1, HCAR2, SLITRK6, SLC27A1, CYP2A6, CDKN1C, BTN3A3, TST, PPFIA3, CASP7, CADM4, TMEM59, C9orf152, UCP2, ANKRD37, FTL, IMPA2, UBXN10, CYP1A1, SLC29A1, LZTFL1, TNFRSF11A, FZD4, BEX4, SORD, TFF3, SP100, HLA-DRB1, DPYD, S100A8, ZSCAN16, XAF1, IFITM1, ENPP5, FAM3D, LIME1, DDIT4L, SARM1, PNRC1, LRRC31, NREP, TRANK1, IFIT2, DEPTOR, SYTL5, SLC37A2, CTSD, IRAG2, FAAH, CCDC117, BPIFA2, ZNF490, MEX3A, PRR29, IFI27, TMEM132B, TOX3, ADH7, FMC1, CYSLTR1, CIMAP3, APOBR, OLFML2A, FBLN5, ESRRG, TCTA, BMP7, SMPD3, ANKRD10, ZNF124, CCDC74A, TPCN2, HS3ST3B1, CMYA5, TMC5, PCDHB2, IRF7, AKR1C1, TRIM5, CFAP44, LAG3, ZMYND10, KCNE4, TESK2, CLDN3, SELENOP, S100A4, IFI44, PLEKHB1, SHFL, LGALS9C, SMAD9, ANKRD35, BPI, PDK4, GSDMD, GSTA4, ZFP14, CD6, NADK, PNPLA7, LY6E, CPT1B, MGAT4A, ACP5, REM2, AKR1C2, TRH, RSPH9, SBK1, NMNAT3, OTULINL, ZG16B, PRR15, LARGE2, AZGP1, LDLRAD1, SEMA6C, OSR1, LOX, RGL1, GGT7, ZSCAN2, ADARB2, HLA-DQB1, CYB5R5, CRACDL, NUPR1, TCF4, CYP26B1, IGFBP3, TREX1, ERICH5, GPC4, GPR143, HOXA5, CES1, WFDC2, C19orf38, C11orf52, SERHL2, HMOX1, KLHDC7A, CHN2, HERC5, OTX1, PRR5L, NKX3-1, NT5C3A, HLA-DMA, DOK1, LYZ, TRIB2, ZNF418, CALCRL, IRF2BPL, HTR2B, ADAM28, AQP4, PARP15, NCF1, SCAMP5, RIPK3, CALCOCO1, VMAC, KCNN3, RENBP, GBP2, ZNF610, PLA2G4A, SHISA2, SPATA31H1, PLEKHF1, SYNM, ZBTB44, TSHZ2, HILPDA, CYBA, GMPR, ATOSA, RAPGEF5, KSR1, CD38, STAT1, ZNF69, ZNF184, PARP12, SEMA4D, NCMAP, TMPRSS3, ARHGAP6, ZNF552, FUT6, APOL4, TRIM22, CASP1, PPM1H, IDO1, KAZALD1, IFI30, TMEM178B, EYA1, BTN3A1, ALDH1L1, BCL6, SSBP2, ARHGAP20, C2CD4A, LIPT2, TRPV4, KRT15, ZNF112, SORL1, TMT1A, CCNO, REPS2, VWA1, PDK2, ACACB, MAPK8IP1, CLIC6, TCEA3, CLDN10, ACP3, GBP4, SECTM1, SLFN11, CNPY4, MCCC1, PCDHGB3, BST2, MAPK10, VNN2, PIERCE1, SLC15A1, ITM2C, SIDT1, MYL5, BMP3, CTSO, SLC46A3, ZNF284, GRIN3B, BHLHE41, CBLB, ZNF667, MAN1A1, HPGD, SIX4, CD86, ACSS1, SLC6A6, CATSPERB, TMEM198, KLHDC3, TMEM86A, LRIG3, ZNF439, FLT3LG, ANGPTL2, EIF4EBP3, IFITM3, ZNF33B, MYLIP, ZNF680, NKAPL, SIX1, ZNF681, TLR1, CPPED1, RHOU, C1RL, ZNF688, MAFB, TMEM37, BCL9, SAP30, MLPH, VAV3, HIP1R, ARMC2, PIK3R3, SMPDL3A, IRX5, GPR155, BPIFB1, ZNF396, SOX21, PRKAR2B, RSAD2, COL9A2, CD14, ZNF594, ELAPOR1, LMNTD2, NOD2, SERPINB4, NOX1, C1orf21, GLIS3, SMIM31, SLC7A2, CD79A, RBM43, TENT5C, PCDHGA6, NR3C2, PHETA1, MEIS1, PSMB8, ZBP1, MFAP2, MX2, ACKR3, CBX7, TGM2, RASSF10, CHL1, SPOCK1, ERV3-1, TUBD1, MCF2L, ADAMTS15, JADE2, WDR72, SPATA24, IFNLR1, TTC14, HERC6, WFDC3, CST2, ANKDD1A, CMPK2, BDKRB2, ATP12A, ISYNA1, ADGRL1, CFAP45, COL1A1, PRRX2, THSD7A, IZUMO4, THRB, ZNF181, CDC20B, ZNF107, HDAC5, SGK1, ZNF440, SEMA4C, SCN4B, OSR2, FBXL8, B9D2, NYNRIN, SULT1A1, CHST9, ANKRD36C, THRA, EPHA4, BAG1, AAMDC, SMIM1, ASRGL1, RTN2, KCTD6, FRAT2, DNALI1, SULF1, TNFSF13B, SLC25A20, RAB37, TNFSF10, CAPS, CYP4B1, LRP3, TP53INP1, ZNF792, REEP6, ZNF554, TLR2, TMTC1, WLS, RAB30, TAPBPL, EEF2K, CREB3L4, SYT7, CA9, TLE4, NR4A2, RTP4, BCL2L11, CLU, SPIN2B, PARM1, GULP1, IFITM10, ATP10B, FAM13A, CAPN9, GSTM2, TENT5A, MRM3, SCIN, SELPLG, FRY, FRAT1, PBXIP1, KCNMB4, SHF, MAF, ST6GAL1, HLA-DRB5, NIPAL2, SLC5A1, TBXAS1, DPYSL3, CLN3, ISOC2, SULT1A2, ZNF608, MAN1C1, ABHD17B, PARP9, LGALS9B, CAPN13, IFIT3, MXI1, PLEKHS1, NRG2, ID2, MUC5B, HLA-DPA1, RASSF4, APOBEC3G, CA8, LMO2, SP140L, FOXJ1, BTN3A2, H4C8, RIGI, STARD10, RAB17, LRP4, CXCL10, CREB3L1, ZCCHC3, LIMD2, ALDH1A1, AGA, AMIGO1, ANTXR1, LRATD1, FMO5, SLC51A, LDHD, GSTA2, PRSS1, IFI6, HOGA1, ANK3, UGT1A10, TMEM140, SLC4A8, SALL2, KCNJ2, FOLH1, ABCC6, ETV7, DYRK1B, PARP10, DEGS2, PSMB10, CYP2C18, ZNF429, NPTXR, PPP1R16B, PDE5A, KLHDC7B, XKRX, MCIDAS, HOXA4, CYP2F1, HAPLN3, TIPE1, UBE2L6, NAPB, ZNF232, TPPP3, ZNF682, SLC22A4, RUNDC3A, ZNF93, FCMR, LYSMD2, CIITA, SERTAD4, WEE1, ZNF486, CYP26A1, ZFP3, CYP4X1, FRMD8, CRACR2B, CTSF, MUC16, KCNE3, PIGR, KLHDC8B, PLEKHO1, CH25H, UGT2A1, LRRC56, PLAAT2, METTL25, FOXO4, MILR1, DPP4, TCN2, SP110, MOSPD3, IPCEF1, CREBRF, EEIG2, CABLES1, ZNF300, SLCO4C1, ZNF345, AMDHD2, B3GALT5, BPIFA1, ATP7B, FNIP2, TRIM21, TSPAN8, LRRC46, SOX2, ZNF626, ZNF493, HEPH, CFD, REC8, STON2, ZCWPW1, EMILIN2, TMEM45A, SAMD9L, S100A12, CCDC160, SLC34A2, DENND11, DUSP2, LRIG1, FAM217B, ATP2A3, SCGB1A1, ZNF302, ENPP4, ZNF117, H4C11, PRSS36, HLA-DRA, GXYLT2, CITED2, USP18, SLC26A7, DISC1, SPON2, OGFR, TF, NDUFC2-KCTD14, ATP8B3, DZIP1, KLHL24, FKBP7, ZFYVE26, ZNF43, CEBPA, BMF, CHST12, ST8SIA4, CYP4V2, IL19, SLC40A1, ANKRD65, ZNF678, LRRC45, CNIH3, ZNF708, HIC2, GSN, PELI2, DNAAF3, ASAP3, MUC5AC, FAAH2, FBXO32, EPSTI1, NDN, CBR1, N4BP2L1, NCF4, ORMDL3, ARHGEF6, SLC2A12, PLEKHH1, MMP13, PRRT3, ZNF428, IRX3, DGAT2, IDUA, LRRN1, CTSV, FREM2, CD7, TMEM229B, MX1, ZFTA, GAREM1, EGLN3, SLFN13, IFIH1, ALOX15, ZNF675, CTSC, SLC27A2, ABCA13, FCGRT, PARP14, DTWD2, NAGPA, NPM2, GSDMB, GLIPR2, TMEM71, TRNP1, CP, HSPA1B, PSMB9, CNKSR3, RESF1, PON3, SERPINA1, NTN1, ARID5A, SELENBP1, IFI35, EDNRA, SPATA13, RNF183, KIAA1549, EXTL2, IFIT1, GUCY1A1, GMDS, SYBU, MECOM, TNFSF13, EPHX1, CD74, CPNE2, MIMS2, HEY1, SERPING1, PIP, HLA-DMB, GSTA1, BCL2L14, GPD1L, MPZ, CA11, KLHL3, TRAPPC6A, SERPINF2, CAPN8, VSTM2L, SMIM22, YPEL2, HEXIM2, ZNF836, CERS4, FAM187A, CAPS2, RMDN2, ENPP3, LRG1, DNMT3B, HOXB3, CLEC2B, SLC15A3, MUC2, CRYM, MPV17L, AMN, APOL2, CHP2, ETV1, COQ8A, FOXN3, TCN1, SLC4A4, SSPN, HSD11B1L, LBH, OASL, GCLC, CRACR2A, KCTD14, PLEKHA4, SRD5A3, IFI44L, AKR1C3, RSBN1L, CAMK1D, GHDC, ADH1C, LAP3, KDR, MCOLN1, HCAR1, PLIN2, SPDEF, MKRN2OS, ANGPT1, IL6R, ZNF618, ERN2, STING1, TYMP, NMI, ISG15
Column: NIHMS1724355-supplement-4.xlsx-HBEC_siYT_Up_Genes-hgnc_symbol
Caption: genes in response to Yap/Taz deletion (2-fold change cutoff, FDR = 0.05) (Figure 4E; **Table S3**)

Genes (766): GLIPR2, ZNF682, SPATA13, SLC60A1, MCOLN1, HLA-DPA1, ZNF554, TMEM37, ATP7B, STARD10, TRNP1, BMP7, AQP4, HEPH, POU2AF3, TIPE1, TNFRSF11A, ZNF610, ZNF737, NYNRIN, ZNF69, NCMAP, CREBRF, CCDC117, TMEM132B, HOXB3, SIX4, TMEM91, SSPN, SLC2A12, PDK4, TCN2, IRX3, HMOX1, FBXO32, SLFN11, CYB5R5, PLA2G4A, CLDN10, AMIGO1, FREM2, BTN3A2, CALCOCO1, SP140L, LRATD1, KLHDC7B, LIME1, CTSC, RSPH1, TMC5, SLC4A4, HOGA1, SIX1, GBP4, MUC2, ZNF124, HOXA5, LYSMD2, FOXO4, AKR1C1, CD79A, TNFSF13, MAPK8IP1, CYP4V2, HTR2B, MEX3A, CTSO, EYA1, PSMB9, ELAPOR1, SARM1, DUSP2, MFAP2, DEGS2, RASSF10, PPFIA3, ARHGEF6, RUNDC3A, FRMD8, PCP4L1, MILR1, CYP26A1, CP, SCGB1A1, MCCC1, NT5C3A, KLHL3, SLC40A1, IZUMO4, MLPH, FRAT1, DTWD2, SLC29A1, LRP4, FBLN5, ZCWPW1, PHETA1, CD6, AMDHD2, CA11, KAZALD1, MAN1C1, RBP1, AKR1C2, FCGRT, BCL9, TLE4, EGLN3, LOX, NKAPL, ALDH1L1, RASSF4, ZNF680, SMPDL3A, TST, SULF1, NDN, NKX3-1, FTL, ZBTB44, CYP2A6, FOXJ1, CYP1A1, PRRX2, LRG1, FAM187A, SCAMP5, SLC27A2, LRRN1, DENND11, LDHD, BMF, GSTA1, SERTAD4, SULT1A2, PIERCE1, FCMR, KDR, RENBP, PPM1H, OSR2, MTARC1, MYL5, PPP1R16B, HBP1, HLA-DRB5, BPI, SCN4B, C11orf52, FAM13A, EMILIN2, ADGRL1, SORL1, PARP14, TRIM5, NMNAT3, TRAPPC6A, IFNLR1, KCNJ2, CAPN13, AMN, FKBP7, ADAMTS15, H4C11, TMEM45A, RHOU, ZNF284, SPOCK1, DYRK1B, IFIT2, HCAR1, CLEC2B, ORMDL3, ANKRD65, TMEM71, SMIM31, HCAR2, WFDC3, BAG1, IDUA, RBM43, OTX1, CST2, DNAJA1, FRAT2, CLIC6, BCL2L11, ZCCHC3, HERC5, KCTD6, SEMA4D, CYBA, IFIT3, XAF1, REEP6, HAPLN3, MECOM, ATP2A3, PARP9, IFI44L, COL9A2, HLA-DRA, PDK2, SLC15A3, LRRC56, IFIT1, TRIB2, IDO1, CRACDL, ZNF552, CALCRL, GUCY1A1, VSTM2L, TOX3, GSTM2, SLC22A4, SMAD9, ZNF93, SYNM, CREB3L4, SP110, TENM4, CYP2F1, CAPS, NDUFC2-KCTD14, NOD2, IL19, TNFSF10, SELPLG, HLA-DMA, ADAM28, PLIN2, WLS, ZNF273, NIPAL2, ZNF112, CYP4B1, PARP12, LIPT2, TMEM178B, CIITA, C1orf21, BMP3, CFAP44, DZIP1, PDE5A, COL1A1, ATP10B, THSD7A, YPEL2, ABHD17B, CASP1, LBH, DGAT2, HDAC5, SMIM22, TCF4, CREB3L1, BCL2L14, HSD11B1L, NAPB, TRIM21, SLC34A2, XKRX, APOBEC3G, N4BP2L1, S100A4, PSMB10, WDR72, EXTL2, CNPY4, LRIG3, SULT1A1, CYP2C18, LRRC45, SCIN, KLHDC3, SERPINA1, ZNF678, IFI44, MXI1, ANTXR1, ACACB, CA8, SPDEF, ZNF626, TMEM140, TREX1, RTP4, SEMA6C, LGALS9B, ZNF302, NREP, RNF183, REM2, PIGR, VNN2, ZNF428, PRRT3, DPYD, HIC2, TYMP, RSAD2, ZNF440, FMO5, TMEM86A, CD7, SLC5A1, MEIS1, TMPRSS3, SERHL2, NMI, SLC51A, ATP12A, ZNF184, CLU, SYBU, WEE1, DNALI1, LDLRAD1, PRSS1, SORD, ZFYVE26, GBP2, ISYNA1, CNIH3, MMP13, METTL25, NUPR1, EPHA4, NR4A2, MAF, CYSLTR1, HPGD, AAMDC, ETV1, LPAR3, ZNF667, STON2, ATOSA, ANKDD1A, CPPED1, BPIFA2, RAPGEF5, SOX2, GPR143, PRR15, NPM2, JAK3, SMIM1, ANGPTL2, KIAA1549, HEY1, ID2, CHP2, KLHL24, MPZ, DDX60L, SLC46A3, IFI6, CABLES1, ZCCHC2, ABCC6, MCF2L, SLC37A2, SELENOP, SLCO4C1, ACSS1, RTN2, LMO2, THRA, ST8SIA4, PLA2G10, NOX1, ADH7, EDNRA, SERPING1, PRSS36, TF, CRACR2A, APOL4, PARP15, EEIG2, GPR155, THRB, SPON2, ISG15, PCDHGA6, C2CD4A, ARHGAP20, RAB37, CBLB, ZFP3, CDC20B, ZNF608, H4C8, SPATA24, TLR1, MKRN2OS, SALL2, GSDMB, GLIS3, ST6GAL1, DOK1, ENPP3, GGT7, BPIFB1, CDKN1C, ESRRG, PARP10, SERPINF2, SLC25A20, ABCA13, ZNF594, PLEKHB1, HIP1R, TLR2, KRT15, TSPAN8, PCDHB2, HERC6, SLC26A7, LY6E, RFX3, TRANK1, S100A8, ZNF43, ZSCAN16, TMT1A, MX2, ARHGAP6, LAG3, ITM2C, ZFP14, MPV17L, ZNF618, ENPP5, TESK2, CEBPA, SAMD9L, EPSTI1, TAPBPL, FMC1, PLEKHF1, HILPDA, ARMC2, OGFR, PELI2, FBXL8, PRKAR2B, ALDH1A1, EEF2K, RGL1, ING4, APOL2, MRM3, SLC6A6, SIDT1, ETV7, ASAP3, SLFN13, ASRGL1, SLC4A8, KCNMB4, MOSPD3, MYLIP, HSD17B14, HSPA1B, S100A12, TPCN2, TGM2, ACP5, STAT1, LAP3, ZNF439, LRRC46, PIP, TMEM198, IFT70B, GXYLT2, ZMYND10, PRR5L, VWA1, CMPK2, TENT5C, FRY, JADE2, REPS2, LYZ, DNAAF3, CADM4, FUT6, BTN3A1, RIGI, ZNF429, AKR1C3, BEX4, KSR1, IRF2BPL, GSTA4, SAP30, COQ8A, DEPTOR, ZNF681, IRAG2, PBXIP1, GSDMD, FLT3LG, CYP26B1, GCLC, DPP4, IFIH1, CLDN3, BHLHE41, CD38, SRD5A3, TCEA3, UCP2, IFI27, PLAAT2, NCF1, CAPN9, ZNF493, SSBP2, ZNF688, GHDC, IFITM3, HLA-DQB1, UBE2L6, CHST12, CAPS2, GULP1, MAPK10, RMDN2, USP18, ZNF232, SP100, CD14, ZNF486, CRYM, B3GALT5, ANGPT1, SHF, KCNE3, NAGPA, CBR1, TP53INP1, CBX7, ANK3, ERV3-1, LIMD2, NPTXR, ZNF33B, WFDC2, SLC7A2, TRIM22, ANKRD36C, SYTL5, ACKR3, CA9, UGT2A1, PLEKHH1, BST2, GAREM1, EIF4EBP3, CASP7, UGT1A10, CES1, GIMAP2, ANKRD35, OAS1, CPT1B, BTN3A3, KCNN3, ZNF107, TFF3, CH25H, IL6R, TCN1, ZNF396, LZTFL1, PLEKHO1, BPIFA1, CRACR2B, SYT7, MARCHF3, ISOC2, SEMA4C, SERPINB3, APOBR, TBXAS1, SGK1, FAAH2, DDIT4L, GMDS, PCDHGB3, CAPN8, OLFML2A, SPIN2B, ERICH5, LRRC31, FZD4, TENT5A, ZNF181, CD86, SERPINB4, VMAC, CMYA5, CXCL10, DPYSL3, PRR29, CHST9, MAFB, REC8, GSN, PIK3R3, ZSCAN2, CFAP45, LRP3, RESF1, GRIN3B, SLC5A5, TNFSF13B, CXXC4, IFITM10, PON3, CACFD1, BATF, MGAT4A, IFI35, TRPV4, AZGP1, PLEKHA4, CCDC74A, MAN1A1, KLHDC7A, TMEM59, HLA-DRB1, LARGE2, PARM1, SHISA2, CERS4, FAAH, SLITRK6, GPD1L, TMTC1, ZNF792, CCNO, OTULINL, KCTD14, TPPP3, IFITM1, ANKRD37, RSBN1L, DNMT3B, FAM3D, CCDC160, FAM217B, HS3ST3B1, OASL, ZNF345, CTSF, STING1, CAMK1D, CYP4X1, IRF7, PCDHA4, VANGL2, MIMS2, UBXN10, IGFBP3, NCF4, CIMAP3, SOX21, IPCEF1, VAV3, GSTA2, CFD, NADK, ZFTA, ADH1C, CHL1, RAB30, C1RL, CLN3, OCEL1, CDH26, IMPA2, MUC5AC, CEL, ZNF708, CTSD, ZNF836, SLC27A1, MUC5B, PLEKHS1, NR3C2, CTSV, KCNE4, GMPR, ZG16B, ALOX15, RIPK3, BDKRB2, FOXN3, ZNF418, CATSPERB, ARID5A, EPHX1, LRIG1, ATP8B3, TSHZ2, RAB17, LGALS9C, ACP3, PNPLA7, PNRC1, DISC1, LMNTD2, FOLH1, CNKSR3, CD74, ZNF300, SLC15A1, SMPD3, ENPP4, SECTM1, ZACN, MUC16, SHFL, MCIDAS, BCL6, ERN2, TMEM229B, SELENBP1, GPC4, C9orf152, MX1, RSPH9, ANKRD10, TTC14, NTN1, HLA-DMB, NRG2, ZBP1, TRH, OSR1, CPNE2, ZNF675, SBK1, SPATA31H1, CITED2, ADARB2, B9D2, TUBD1, AGA, IRX5, HOXA4, HEXIM2, C19orf38, IFI30, KLHDC8B, FNIP2, PSMB8, TCTA, ZNF490
Column: NIHMS1724355-supplement-4.xlsx-HBEC_siYT_Up_Genes-ensembl_gene_id
Caption: genes in response to Yap/Taz deletion (2-fold change cutoff, FDR = 0.05) (Figure 4E; **Table S3**)

Genes (854): MYC, PCED1B, TACC1, KLK9, LRRC8A, FNDC4, AHNAK, SLC1A4, MEST, ADAM19, CORO2A, SLAMF9, CDC6, PSG5, PADI3, PRSS22, GREB1L, NPR3, STAMBPL1, MMD, EZR, EDEM2, NOL9, SLC44A2, TNF, CRTC2, NUDT17, ATP6V1B1, FST, VIM, ENTPD3, CYP2S1, TRIB3, ADGRF4, NIPAL1, CCDC85B, SPX, FSTL1, JAG1, NTNG1, NOSTRIN, SPRR2E, CXCL3, DKK1, KIAA0040, FDPS, PBK, CCDC122, TP63, TRAF3IP3, PSG6, LRRN4, PTGER1, GALNT3, TJP1, AMOTL2, ANXA10, STARD13, CXCL2, TEAD1, MAP7D3, VAV1, SLC25A32, CLGN, EPHA2, L3HYPDH, DSG2, MYO5A, BMPR1B, RNF223, UNC13D, TAGLN, PADI2, SLC16A2, GDPD3, VSIR, RPL22L1, DTX3, TNFRSF12A, PAQR5, AXL, PCBP4, PLK3, SPTB, IER3, BNC1, LITAF, TNFRSF9, PSG8, PPP2R3A, ELK3, SYN1, TMEM154, TTPAL, ABCG2, CDH11, PYGL, WNT7B, MATN3, KLK5, C5orf24, TAGLN3, NFKB2, STK17A, CENPV, PRR11, IDH3A, SH2D5, PLEKHN1, EDN1, CDCP1, ASB1, SLFN5, PMEPA1, ETV5, ST3GAL4, UPP1, IL1RAP, EPDR1, LPAR5, P2RX5, NANOS1, COL8A2, PDGFB, STXBP1, L3MBTL4, TPPP, ADAM8, NLRP1, FAM228B, FMNL3, SERPINB7, CORO1A, BICD1, PREP, GADD45A, FGFBP1, LETM2, TIMP3, CDCA7, AASS, NEDD4, CSGALNACT2, IL23A, FHOD3, SHC1, EMP3, STRN, SLC7A5, UAP1, RNF222, THSD4, TTYH1, CTPS1, ATP8B2, TPRG1, AHNAK2, PFN2, ECM1, FLNB, PLXNA2, COX6B2, NAPRT, ERN1, PSMC3IP, TPM1, HAP1, TUBA4A, THBD, KCNMA1, MOCOS, MAP3K20, NDRG4, GFOD1, SPRY4, RGS16, B4GALT4, IVL, KCNQ5, PRKCI, LMNB2, CAD, KLF12, ALOX15B, NRCAM, G0S2, IL32, ALDH1A3, DAPP1, ADCY3, ZNF215, NACAD, ELOVL7, STX2, ULBP2, ITGB8, GLUD2, ITGBL1, HES2, AIFM2, MYADM, PERM1, CHST3, KIAA1549L, ALDOC, FBN2, IGFN1, SLC16A6, PRMT3, EPGN, NT5E, S100A14, SKA1, PSG3, TMPRSS11B, LGALS1, INSC, PLPP1, CRYBG2, CNIH1, CCNA1, CCND1, NXPH4, TM4SF1, POFUT4, SFN, PEA15, RASGEF1A, PIP5K1B, COTL1, LDLRAD2, FOSL1, MORC4, OR2I1, ULK2, SLC7A1, E2F7, MARVELD1, NEK3, TMBIM1, VGLL3, FASN, NXPE3, SFR1, PCID2, CXCL1, MCM10, SLC6A15, SHCBP1, ZNF699, COMMD10, TGFB2, SFXN4, NALCN, HSD17B8, BCL2, USH1G, ALOXE3, IGSF9, TUBE1, ZBED2, ARSI, SDSL, DSEL, ODC1, SERPINE1, EFEMP1, MSMO1, RND3, CD274, LRATD2, SELENON, RUMY4, SEC14L2, TUBA1C, PIM1, LTBP2, PCSK6, PCNX4, NLN, SNUPN, SCN9A, ACTB, TCOF1, ITGB4, DDHD2, COXFA4L2, CAV2, MMGT1, CDK5R1, LAMB3, HTR7, P3H2, GATA6, OSBP2, LAMA3, FAM167A, SPRR1B, SLC29A2, FAHD2B, LHFPL6, SERPINB5, ADAMTS14, PSG1, IL36RN, LRAT, ARHGAP29, KIF4A, LAD1, NT5DC2, PNPLA3, TOM1L2, ASNS, PHLDA1, MYO1E, GLUD1, TGFB1I1, KRT86, SYNGR3, RAPGEF3, DENND6A, SGCB, PEAR1, TMEM97, MET, IL1R2, CBARP, PLA2G3, CAMK2A, EHD2, PTPN14, EPS8L3, VKORC1L1, DENND5B, ARSG, TNFRSF25, MAB21L4, GDA, HK2, MT2A, SHANK2, FAM216A, BCL2L1, FADS3, RNASE7, APBA1, ST6GALNAC2, BCL2A1, EIF5A2, KCNG1, PLCD1, SNX24, SNRPE, FUT4, GLS, KIFC3, RAD51, IGF2, CXCL8, NCS1, GATA3, SUCLA2, DESI2, TTLL11, WWTR1, TUBB3, PDGFA, ELOVL4, ANXA3, MAP1B, SLC35F2, MB21D2, DDAH1, PRDM4, SCML1, GPRC5A, FADS1, SPRR2D, SCEL, HSPA4L, DCBLD2, NRP2, RDH5, SERPINB2, GCNT2, WWC1, P2RY2, ID1, ARHGAP22, PRSS3, NUDT11, ANO1, BCAR3, BTBD19, KRT14, PBX3, AK3, ADGRG6, TNFSF11, IGF2BP2, SRI, PPP1R15A, PRKG2, FZD7, UBASH3B, UFSP2, MT1X, S100A10, CREB5, KRT80, SLC16A7, ZBTB38, CENPP, GRAMD2B, ERMAP, AP2B1, YAP1, ARHGEF10, GOLGA7B, GJA1, ZFYVE9, TTC7B, FANCI, VSTM5, PVR, RGS2, ULBP1, HOMER1, DST, CDH4, PPBP, PDIA4, BMAL2, SLC35G2, SPTBN1, AUNIP, KRT5, SPEG, C6orf132, RAD51AP1, CPA4, IPPK, FCHO2, LDLR, NDC80, TUBA1A, IQGAP3, NOXO1, OTOP2, PLS3, TNFRSF6B, CPA6, ATF3, ANKRD18B, HPRT1, ICA1L, KIRREL1, CSRP1, ZNF442, STC2, KISS1, PTP4A1, IL1B, BTG3, SRPX, FHL1, SLC16A5, SLC22A15, ANGPTL4, MXD1, BCS1L, SNAI2, DNAH14, GPR161, BCO2, GAB2, SEMA3B, CDC42EP1, SPC24, LAMC1, HMGN2, RAB3B, CPS1, PCNP, MCM6, CDKN3, TGM1, HYAL1, MPRIP, IL1RN, ENC1, MVD, C22orf23, CRYBG1, ZFP57, MICAL1, CYP51A1, FGF5, DTNA, PLK2, AJUBA, HSPB8, CTNNAL1, TMC7, PLAU, ADAMTSL4, MME, CFAP251, CAV1, CWH43, MGAT4B, SH2D3A, C1orf74, CAP2, JOSD1, AREG, NSG1, ABI3BP, MIOS, SDC3, GPX3, C1orf116, GRAMD1A, HDGFL3, ESAM, OPHN1, TUBB6, NBEAL2, NRIP3, AP1S3, CLCF1, TBC1D4, PLEKHG3, DKK3, FAM169A, ACLY, ANKUB1, ESR1, CCL20, PARVB, PPL, MROH6, AMOTL1, SLC66A3, KIF18B, MSN, HSD11B2, FOS, GTPBP6, KRT81, TBC1D2, SULT2B1, ADAMTS1, SPRR1A, FKBP10, MTCL1, TBC1D19, FAM111B, THBS1, EPB41L4A, SEMA3A, SPATS2, SNCA, STMN3, NOP2, FUT1, CHAC1, FRMD6, IL18, CCDC88A, CORO2B, SUSD2, FGF2, AFAP1, IL33R, CEMIP, NABP1, CDH6, NUP35, PLA2G4D, GSDME, RNF150, MDC1, CCND2, TPX2, CLDN16, LIF, MGAM, PPARD, MATN2, GNB4, LPCAT4, CYRIA, LIPG, PHACTR2, HSF2BP, SLC39A14, C2orf69, FGFRL1, FSIP2, PPP4R4, SCD, ITGA3, CELF2, CLIC3, ADAP1, ABL2, EML2, CCN2, SLC4A3, FMNL1, ACAP1, RAD23B, DUSP7, TUBA1B, RASSF8, HMGCS1, ALDH3B1, B3GALNT1, ERFE, COL8A1, ZNF282, GINS1, FGD1, ANXA11, TNNC1, PHLDA2, CANT1, MOB1B, TBCA, PDE10A, LRP8, MALL, FSD1L, EXOC5, CNTN3, KRT6A, KALRN, RAET1L, CTH, KCTD12, ELF4, CLDN11, MBD1, RAB27B, ALDH1L2, NRG1, STARD4, SPOCK2, HOPX, DEPDC1B, IL17C, ZPLD1, AGPAT1, TMPRSS11F, CCBE1, FLNA, SLC9B2, FLI1, CD83, C12orf75, SGTB, RTN4R, TRIM36, DIAPH3, PRKCQ, ZNF185, ZNF74, NOCT, LOXL1, TEAD4, CXCL5, PSAT1, CAVIN3, FLII, SERPINB13, HEG1, GRK5, LTBP1, ITGB2, VGLL1, TENT5B, MFAP5, AGPS, GPR153, PAQR7, WNT7A, SMTN, LACC1, ETS1, AMIGO2, ACTN1, DSC3, EPB41L5, AKAP12, PTAFR, TSLP, AVPI1, RBBP8, MT1E, PEG10, MKI67, FRS3, CHAC2, OSBPL6, HAL, CCN1, SOCS3, ACAD11, GAS6, ARK2C, TINAGL1, KRT4, PLAT, GLO1, TRIM16, DSCAM, PAPSS2, NFKBIZ, GLB1L3, GJB4, DONSON, UCHL1, CKAP2L, ITGB7, HBEGF, KIFC1, CLDN1, KRT16, TUBB4B, PHF19, DNAJC6, CDA, SDK2, MAP3K9, FIGN, SQLE, KRT17, SAMD4A, EREG, NMT2, RAB10, MMP1, KLF8, PROSER2, FERMT2, ZNF146, NTSR1, NKX2-8, RSL24D1, POLB, PCLO, MIEF2, SLCO4A1, HNF4G, FERMT1, S100A16, PLCXD2, DLL4, AOX1, PROCR, FYN, ANTXR2, SLC2A3, MCFD2, ACO1, GAL, LPAR1, LGALSL, SACK1B, PDLIM2, ITGA6, LAMC2, GLIS2, PRICKLE1, CRCT1, PRDM8, MAPK11, DLC1, NIPAL3, FJX1, MAP3K21, ZNF22, QKI, KIF7, C10orf88, SPRR2A, FSTL3, SGPP1, NAALADL1, IL1A, DSG3, TFPI2, CDR2L, ARL14, EGR1, DBN1, ZNF311, SDC2, OTOP3, FMNL2, PHLDB2, COL12A1, NOS1, GJC2, PLEC, JPT1, CAMSAP2, BPGM, ETHE1, RAB32, RASSF6, EGFR, STPG1, PDCD1LG2, TRAF1, RAP1GDS1, DTL, FLG, ETV4, MYEF2, STAC, RNF215, MAP4, PLXNC1, SACS, PKP1, SLC25A43, PIEZO1, DPF3, IL17D, CEP55, TNFAIP3, BCAT1, SAMD5, GJB3, FGF11, HSPG2, S1PR3, SHC4, PRDM5, ARL4C, SFXN1, FRAS1, ARHGEF26, CAVIN1, ARSJ, EMP1, EXO1, LRRC1, BHLHE40, MMP10, TNFAIP2, CTAGE8
Column: NIHMS1724355-supplement-4.xlsx-HBEC_siYT_Down_Genes-hgnc_symbol
Caption: genes in response to Yap/Taz deletion (2-fold change cutoff, FDR = 0.05) (Figure 4E; **Table S3**)

Paper: PMC8346236 (part 1 of 2)
